Gene lists read by software from the paper's tables and supplementary files (Rummagene). Names were converted to human gene symbols, whatever the organism studied; row order is not kept.

Genes (15): GDNF PRDM8 PIEZO1 RHOB LDB3 OAZ2 OGFOD3 RPS6KA2 RASA3 ZNRF2 FASN CIMAP1C AIM2 TMEM88 LAMB3
Column: v1.xml-Table_2-Gene; v1.xml-Table_3-Gene

Paper: PMC7380568
